Paper: PMC4412535
Source: Rummagene, which extracts columns of genes from supplementary tables. Genes are given as human symbols even where the study used another organism, and not in the table's order.

Column: pone.0123654.s005.xls-SupTable3-Unnamed_5
Caption: **S2 Table**  Top 100 SNPs after GWA analysis.(XLS)  Click here for additional data file
Genes (24): AIRIM, ARHGAP15, COL4A2, DGKB, ERN1, FAM13C, FLRT2, GREM2, GRIA1, GRIN2B, GRM8, INPP4B, KLHDC7A, MACROD2, MYSM1, MYT1L, NFIC, PKHD1, PMFBP1, RET, SLC25A46, SLIT2, SNX19, TBCE

Column: pone.0123654.s005.xls-SupTable3-Unnamed_7
Caption: **S2 Table**  Top 100 SNPs after GWA analysis.(XLS)  Click here for additional data file
Genes (41): BMS1, CALCRL, CELF5, CFAP20DC, CHST15, CNIH3, COL4A1, DDX1, DHX38, FMN2, GGPS1, HS3ST4, ICAM2, IGSF21, IL15, JUN, KLHL25, KY, KYNU, LHX5, LNPK, MBOAT2, MYO5C, NMUR2, NPY5R, OTOL1, PACRGL, PDE4D, PGS1, PHYHIPL, PMFBP1, PPARGC1A, PRRC1, PXDN, RAMP3, RGS6, RNF144A, RSPO1, SLC25A46, TNNI2, ZNF14
